Paper: PMC8645122
Gene lists read by software from the paper's tables and supplementary files (Rummagene). Names were converted to human gene symbols, whatever the organism studied; row order is not kept.

Column: 12987_2021_289_MOESM2_ESM.docx-0-Inflammatory_marker; 12987_2021_289_MOESM3_ESM.docx-0-Inflammatory_marker
Caption: P < 0.05 was considered statistically significant. P-values were not corrected for multiple comparisons [6**2**]  Additional file 2: Table S2. Statistical tests and results for the comparison of inflammatory markers levels iNPH patients and elderly control subjects
Genes (52): ADA, CCL11, CCL13, CCL19, CCL2, CCL23, CCL25, CCL28, CCL3, CCL4, CCL8, CD244, CD274, CD40, CD5, CD8A, CDCP1, CSF1, CST5, CX3CL1, CXCL1, CXCL10, CXCL11, CXCL5, CXCL6, CXCL8, CXCL9, DNER, FGF19, HGF, IL10RB, IL12B, IL18, IL20RA, IL6, IL7, KITLG, LIF, LIFR, LTA, MMP10, NGF, OSM, SIRT2, STAMBP, TGFA, TNFRSF11B, TNFRSF9, TNFSF10, TNFSF12, TNFSF14, VEGFA

Column: 12987_2021_Article_289.nxml--Inflammatory_marker
Caption: iNPH patients displayed altered CSF distribution of inflammatory markers, we compared lumbar CSF from **2**  Elevated inflammatory markers in CSF from iNPH patientsCCL28CCL23CCL3OPGCXCL1IL-18IL-8OSM4E-BP1CXCL6Flt3L
Genes (8): CCL23, CCL28, CCL3, CXCL1, CXCL6, IL18, OSM, TNFRSF11B

Column: 12987_2021_289_MOESM1_ESM.docx-0-Inflammatory_Markers_1
Caption: groups. The remaining 59 inflammatory markers were included in the statistical analysis. Additional file **1**  Additional file 1: Table S1. Inflammatory markers from Olink’s inflammation panel (Art. No. 95301). This table provides an overview of the inflammatory markers included in Olink’s inflammation panel and highlights the inflammatory markers excluded from the statistical analysis of the CSF samples
Genes (74): ADA, ARTN, AXIN1, CCL11, CCL13, CCL19, CCL2, CCL20, CCL23, CCL25, CCL28, CCL3, CCL4, CCL7, CCL8, CD244, CD274, CD40, CD5, CD6, CD8A, CDCP1, CSF1, CST5, CX3CL1, CXCL1, CXCL10, CXCL11, CXCL5, CXCL6, CXCL9, DNER, FGF19, GDNF, HGF, IFNG, IL10, IL10RA, IL10RB, IL12B, IL13, IL17A, IL17C, IL18, IL2, IL20RA, IL2RB, IL4, IL5, IL6, IL7, KITLG, LIF, LIFR, LTA, MMP10, NGF, NRTN, NTF3, OSM, S100A12, SIRT2, SLAMF1, STAMBP, SULT1A1, TGFA, TNF, TNFRSF11B, TNFRSF9, TNFSF10, TNFSF11, TNFSF12, TNFSF14, TSLP
